Paper: PMC13799578
Source: Rummagene, which extracts columns of genes from supplementary tables. Genes are given as human symbols even where the study used another organism, and not in the table's order.

Column: v1.xml-Table_2-Gene_Symbol
Genes (7): CDK1, ERBB2, JAK2, KRAS, PIK3CA, PTEN, SRC
